Gene lists read by software from the paper's tables and supplementary files (Rummagene). Names were converted to human gene symbols, whatever the organism studied; row order is not kept.

Genes (7): COL1A1 COL3A1 ELN FBN1 HAS1 HAS2 HAS3
Column: JOCD-24-e70592.nxml-TABLE_1-Name

Paper: PMC12699366
